Paper: PMC8319109
Source: Rummagene, which extracts columns of genes from supplementary tables. Genes are given as human symbols even where the study used another organism, and not in the table's order.

Column: NIHMS1707113-supplement-Source_Data_Fig_1.xlsx-h-Unnamed_0
Genes (6): NR4A1, NR4A3, NR4A2, TBX21, HNF1A, TOX
